Paper: PMC8253514 (part 2 of 2)
Gene lists read by software from the paper's tables and supplementary files (Rummagene). Names were converted to human gene symbols, whatever the organism studied; row order is not kept.

Column: Data_Sheet_2.xlsx-Table_S4-Unnamed_59
Caption: of 11 Welsh sheep samples from the same set, representing one sample per breed (**Supplementary Table 1**)  Click here for additional data file
Genes (8): AMN1 LZTFL1 COX17 ARPC4 SLC7A5 COQ2 ITGB2 CIMIP2C

Column: Data_Sheet_2.xlsx-Table_S4-Unnamed_60
Caption: of 11 Welsh sheep samples from the same set, representing one sample per breed (**Supplementary Table 1**)  Click here for additional data file
Genes (8): N4BP1 HPSE ERGIC3 RESF1 PTTG1IP TADA3 FBLN2 CIB4

Column: Data_Sheet_2.xlsx-Table_S4-Unnamed_61
Caption: of 11 Welsh sheep samples from the same set, representing one sample per breed (**Supplementary Table 1**)  Click here for additional data file
Genes (8): C20orf173 SUMO3 CAMK1 BICD1 KLHDC4 CCR9 HELQ KCNK3

Column: Data_Sheet_2.xlsx-Table_S4-Unnamed_62
Caption: of 11 Welsh sheep samples from the same set, representing one sample per breed (**Supplementary Table 1**)  Click here for additional data file
Genes (8): MRPS18C CX3CR1 UBE2G2 CEP250 CXCR6 FGD4 RPL22L1 SLC35F6

Column: Data_Sheet_2.xlsx-Table_S4-Unnamed_63
Caption: of 11 Welsh sheep samples from the same set, representing one sample per breed (**Supplementary Table 1**)  Click here for additional data file
Genes (8): OGG1 CENPA JPH3 DNM1L ABRAXAS1 GDF5 HDAC11 KRTAP10-10

Column: Data_Sheet_2.xlsx-Table_S4-Unnamed_64
Caption: of 11 Welsh sheep samples from the same set, representing one sample per breed (**Supplementary Table 1**)  Click here for additional data file
Genes (8): CYRIA GALNT15 FYCO1 GPAT3 ZCCHC14 SRSF6 YARS2 BRPF1

Column: Data_Sheet_2.xlsx-Table_S4-Unnamed_65
Caption: of 11 Welsh sheep samples from the same set, representing one sample per breed (**Supplementary Table 1**)  Click here for additional data file
Genes (8): DPH3 AREG CPNE9 MYCN NUP210 L3MBTL1 MAP1LC3B PKP2

Column: Data_Sheet_2.xlsx-Table_S4-Unnamed_66
Caption: of 11 Welsh sheep samples from the same set, representing one sample per breed (**Supplementary Table 1**)  Click here for additional data file
Genes (8): FBXO31 SYT10 CCR1 MTMR14 UQCC1 EREG OXNAD1 DDX1

Column: Data_Sheet_2.xlsx-Table_S4-Unnamed_67
Caption: of 11 Welsh sheep samples from the same set, representing one sample per breed (**Supplementary Table 1**)  Click here for additional data file
Genes (8): ALG10B EPGN C16orf95 CCR3 NBAS SGK2 CSRNP1 TSPEAR

Column: Data_Sheet_2.xlsx-Table_S4-Unnamed_68
Caption: of 11 Welsh sheep samples from the same set, representing one sample per breed (**Supplementary Table 1**)  Click here for additional data file
Genes (7): TTC21A LRRC3 MTHFD2L SFR1 CCR2 IFT52 USP18

Column: Data_Sheet_2.xlsx-Table_S4-Unnamed_69
Caption: of 11 Welsh sheep samples from the same set, representing one sample per breed (**Supplementary Table 1**)  Click here for additional data file
Genes (7): SACK1C CCR5 GORASP1 CBLN1 CARD10 TRPM2 CXCL2

Column: Data_Sheet_2.xlsx-Table_S4-Unnamed_70
Caption: of 11 Welsh sheep samples from the same set, representing one sample per breed (**Supplementary Table 1**)  Click here for additional data file
Genes (6): MFNG LHFPL4 C16orf78 CFAP410 PF4 CCRL2

Column: Data_Sheet_2.xlsx-Table_S4-Unnamed_71
Caption: of 11 Welsh sheep samples from the same set, representing one sample per breed (**Supplementary Table 1**)  Click here for additional data file
Genes (7): ELFN2 WDR48 LTF PPBP RFTN1 MMP24 FOXL1

Column: Data_Sheet_2.xlsx-Table_S4-Unnamed_72
Caption: of 11 Welsh sheep samples from the same set, representing one sample per breed (**Supplementary Table 1**)  Click here for additional data file
Genes (7): RTP3 CXCL5 SETD5 FOXC2 PFKL CYTH4 MYBL2

Column: Data_Sheet_2.xlsx-Table_S4-Unnamed_73
Caption: of 11 Welsh sheep samples from the same set, representing one sample per breed (**Supplementary Table 1**)  Click here for additional data file
Genes (7): CXCL8 MTHFSD AIRE NDUFB11 GTSF1L LRRC2 SSTR3

Column: Data_Sheet_2.xlsx-Table_S4-Unnamed_74
Caption: of 11 Welsh sheep samples from the same set, representing one sample per breed (**Supplementary Table 1**)  Click here for additional data file
Genes (6): PROCR ACAD9 C1QTNF6 RASSF6 THUMPD3 FOXF1

Column: Data_Sheet_2.xlsx-Table_S4-Unnamed_75
Caption: of 11 Welsh sheep samples from the same set, representing one sample per breed (**Supplementary Table 1**)  Click here for additional data file
Genes (5): IL2RB ZNF423 EDEM2 SCN11A AFM

Column: Data_Sheet_2.xlsx-Table_S4-Unnamed_76
Caption: of 11 Welsh sheep samples from the same set, representing one sample per breed (**Supplementary Table 1**)  Click here for additional data file
Genes (6): TMPRSS6 SCN10A CRIPTO TRPC4AP AFP CNEP1R1

Column: Data_Sheet_2.xlsx-Table_S4-Unnamed_77
Caption: of 11 Welsh sheep samples from the same set, representing one sample per breed (**Supplementary Table 1**)  Click here for additional data file
Genes (6): KCTD17 SRGAP3 MYH7B CFAP92 ALB HEATR3

Column: Data_Sheet_2.xlsx-Table_S4-Unnamed_78
Caption: of 11 Welsh sheep samples from the same set, representing one sample per breed (**Supplementary Table 1**)  Click here for additional data file
Genes (7): MPST TOX2 FAM240A DAZL NKX6-1 TENT4B SCN5A

Column: Data_Sheet_2.xlsx-Table_S4-Unnamed_79
Caption: of 11 Welsh sheep samples from the same set, representing one sample per breed (**Supplementary Table 1**)  Click here for additional data file
Genes (6): RAD18 ADCY7 CDS1 TST EFCC1 GSS

Column: Data_Sheet_2.xlsx-Table_S4-Unnamed_80
Caption: of 11 Welsh sheep samples from the same set, representing one sample per breed (**Supplementary Table 1**)  Click here for additional data file
Genes (7): OXTR ACSS2 ANKRD17 CIMIP4 ALS2CL BRD7 AGPAT3

Column: Data_Sheet_2.xlsx-Table_S4-Unnamed_81
Caption: of 11 Welsh sheep samples from the same set, representing one sample per breed (**Supplementary Table 1**)  Click here for additional data file
Genes (7): GGT7 NKD1 CAV3 TMIE COX18 RRP1 CSF2RB

Column: Data_Sheet_2.xlsx-Table_S4-Unnamed_82
Caption: of 11 Welsh sheep samples from the same set, representing one sample per breed (**Supplementary Table 1**)  Click here for additional data file
Genes (7): ISY1-RAB43 WDFY3 JPH2 NCF4 CSTB SNX20 SSUH2

Column: Data_Sheet_2.xlsx-Table_S4-Unnamed_83
Caption: of 11 Welsh sheep samples from the same set, representing one sample per breed (**Supplementary Table 1**)  Click here for additional data file
Genes (7): PVALB LMCD1 OSER1 NOD2 PDXK PRSS50 ARHGAP24

Column: Data_Sheet_2.xlsx-Table_S4-Unnamed_84
Caption: of 11 Welsh sheep samples from the same set, representing one sample per breed (**Supplementary Table 1**)  Click here for additional data file
Genes (7): CYLD MAPK10 GRM7 CNBP NCOA6 PLCL2 IFT27

Column: Data_Sheet_2.xlsx-Table_S15-Unnamed_8
Caption: of 11 Welsh sheep samples from the same set, representing one sample per breed (**Supplementary Table 1**)  Click here for additional data file
Genes (12): GPR63 C1D PTPRU RSPO2 TLE4 MEIS1 NDST3 KCNV1 CPZ ITGB8 ANGPT1 TMEM74

Column: Data_Sheet_2.xlsx-Table_S16-Unnamed_8
Caption: of 11 Welsh sheep samples from the same set, representing one sample per breed (**Supplementary Table 1**)  Click here for additional data file
Genes (17): HACE1 ZP4 HIBCH CHRNA5 GABRB3 COL5A2 OLIG3 ATP10A PPFIA2 HMGN3 NFIB GBA3 RYR2 DDR2 NHSL1 TMEM260 TFPI

Column: Data_Sheet_2.xlsx-Table_S18-Unnamed_8
Caption: of 11 Welsh sheep samples from the same set, representing one sample per breed (**Supplementary Table 1**)  Click here for additional data file
Genes (7): GBA3 GJD4 RGSL1 MDFIC FOXP2 LRP8 KLHL29

Column: Data_Sheet_2.xlsx-Table_S19-Unnamed_8
Caption: of 11 Welsh sheep samples from the same set, representing one sample per breed (**Supplementary Table 1**)  Click here for additional data file
Genes (10): GABRB1 MCTP1 COG5 PKP2 CEP78 SYT10 ROBO2 GRIK2 ARB2A TMEM161B

Column: Data_Sheet_2.xlsx-Table_S21-Unnamed_4
Caption: of 11 Welsh sheep samples from the same set, representing one sample per breed (**Supplementary Table 1**)  Click here for additional data file
Genes (458): RPS6KA4 RASGEF1B SYNCRIP HUNK LRRC4B TMEM151A MCF2L VEGFA NFIA AGAP3 KCTD1 IL34 CEP72 CACNA1S FOXJ3 HDAC4 ARHGEF16 PAM PLXNB1 PPP6R1 CACNA1A OR2M4 B3GAT1 LMX1B ADGRL1 AFG2A MYMK TRMT61A KIF1A MARK2 SLC41A3 PGAP1 FOXO6 SAMD11 SCAF1 MLXIPL GSE1 SRRM3 LRP1 CSNK1G2 ZMIZ1 TTYH3 MCTP2 CDC42BPG EFCAB3 IGF2 PPP1R1C ARMH3 JAKMIP3 LMNA HMG20B ITPR3 CPNE7 RUNX2 HSPBP1 CCNE2 LMTK3 LRRIQ3 TMEM184A WRN ERCC2 TNR MAPK8IP2 SLC6A3 TRIP6 ADCY2 ENTR1 DEAF1 PLXNB2 SETX ARHGAP33 ST8SIA5 LHX5 ENO2 MOB1B FAM131C CCDC85C IQCM SPAG17 CALY NR3C1 BCL3 FLT3LG UBE2L3 ANAPC2 JAG1 AFDN PDGFB BOP1 RPS6KC1 NR2F6 CPLX1 PAX7 LRRC9 BOK LRGUK CORIN KIAA1143 ZNF862 SMARCD3 MDK TTC7A MIOX NCAPD3 SHANK1 DCUN1D4 TRIM11 DIPK1B TMEM9 MLIP GNAS TBCEL RASAL2 GABRB2 CDK5R2 SNED1 SLC34A3 ANKFN1 ADAMTS1 TTLL8 MND1 IGFBP5 MRGBP KCNC4 CELSR1 AK4 DYNC2I1 MAGI2 GRIN3B TMPRSS9 TLNRD1 DVL1 PLCG1 ADGRB1 DLK1 LFNG GPC1 PPM1F GRK5 VEPH1 FGF18 BRF1 ARHGEF1 MIGA1 NKX2-2 BRWD1 NOTCH1 MEX3A NRBP2 SPI1 ARHGEF19 PGAP6 PHRF1 BEND4 GPC5 RREB1 GLRA3 HCN2 SHISA7 SLC39A4 MAN1A2 ZNF638 UMODL1 MTHFD1L ERF WNK1 ATG4B ADAMTSL2 TRAF7 CAPN12 GAS6 MIDN EFNB2 TASP1 SKI SOX10 SLC6A19 NCOR2 EHD1 UPB1 PSD3 SNAPC4 KIF21B SCUBE1 SCRT1 PCOLCE2 FBP2 PHF14 PHF21A CNTN4 ASS1 VAC14 OLFM1 FANCC CEP83 CDH8 NFATC1 MAF KLHL6 GAK CLVS1 IDUA SRSF7 COL21A1 CBLN4 KIF25 HTT CDC42BPB FLNC PC STK33 EFNA5 KCNH8 RGS12 RNF214 SDK2 TMEM232 CLCN2 FOXD3 TUBB3 H1-8 CYBA ASIC3 NRARP TSNARE1 APP LRPAP1 CPNE5 KLHL30 RAB28 IGF2BP2 CATSPERE ADGB BCL11A PTP4A3 MPDZ KLHL14 TCF12 DLGAP4 SBNO2 SFMBT1 HRH3 ADORA2A PTPN3 RBFOX3 SLC71A2 NRXN2 ADCK1 EFCAB6 GLB1L2 ADAM9 AJAP1 PPP1R7 PTH1R RCOR2 TNFRSF19 ING1 PTER INPP5A KNG1 IKZF4 TUBGCP6 EIF4G3 PEPD CFAP46 COL14A1 CABIN1 ATRNL1 SPIRE2 KCNQ2 TRMU KPNA5 CFAP95 SKIL TBC1D32 PUF60 ATP13A2 GPSM1 ZMAT5 CCDC91 PRIM2 IKBKB IGF2R CRTC1 NTN5 SSBP4 SLC2A1 OR52E5 ADAMTS13 IRX3 VAV2 TMEM250 TNNI1 DNAH10 GRINA DNAJC13 SCN1A MAGI3 SH2D3C TCF4 NAV1 ANKRD33B UBE3A CTDP1 PLEC SEMA6B COL5A1 RXRA CD28 PLPPR3 FAM193A SEMA3F NOL4 TRPS1 DNAH9 GRAMD4 FOXA2 DOCK9 ZBTB7A VIPR2 PITPNM1 PROM1 CCND2 IGFBP2 GPR146 SOX9 CASKIN2 NACC1 PCNX1 GMDS ATP2A1 PPP1R37 UVSSA U2AF2 SYT7 ING5 BRD9 CUL5 MGAT5B SELENOW BAHCC1 GBGT1 CASZ1 GGT5 LRMDA COL18A1 RGL3 PPP2R3A POLN SLC25A1 NFIX CSRP1 STK40 TRABD TLE3 OPLAH TUBGCP2 LETM1 IRF2BPL TFAP4 GRM1 ACOX3 SHISA4 UCKL1 NACC2 ZCCHC7 LCN15 ITPKB PGC SBK3 PTPN7 ELAVL3 SLCO5A1 DPYSL4 NELFB GPR158 LAMA2 SIPA1 EDIL3 TSEN54 PIEZO1 BICRA YDJC MDFI EXD3 P2RX6 YPEL1 IER5L LHX3 NFATC4 MROH6 EBF3 TDRP TMEM59L GNAI2 GUCD1 RGS7 SALL1 LHPP SPRED3 ABCC9 CPZ EHMT1 MATK MAP2K7 ABLIM2 AMZ1 CIMIP2A LYL1 C2CD4C IRX4 TIGD5 NSD2 FKBP5 FGGY STX18 PHF21B STK32C USH2A COL7A1 TENM2 HIRA RNF150 TMEM63B IFRD2 TMEM129 AIRE EEFSEC MYO15B WDR70 SUGCT FAM20C PLXNA1 IFT54 KIF17 ARHGEF17 DDAH1 SCRIB SOX2 TEX29 CD4 MAEA PPP1R9B SMPD4 CACNA2D2 INPP4B HSPG2 ROCK2 MORN1 FIBCD1 AKT2 NR2F1 ALDH1L1 RFX3 ELP2 UNC13B GPR108 SARDH

Column: Data_Sheet_2.xlsx-Table_S22-Unnamed_4
Caption: of 11 Welsh sheep samples from the same set, representing one sample per breed (**Supplementary Table 1**)  Click here for additional data file
Genes (387): IKZF4 SALL1 GGT5 SCN1A TRMU EXD3 HCN2 SCRT1 ELAVL3 MAPK8IP1 NOX4 COL21A1 CFAP95 OPLAH SHANK3 DCUN1D4 UVSSA OR52N2 CNTN5 HTT SMPD4 MPDZ SOX10 LRRIQ3 TACC2 IRF2BPL KLHL6 CACNA1S SUGCT TASP1 LRRC49 THRA ANAPC2 TH DENND6B SRSF7 STK32C TUBGCP2 TLNRD1 ADAM9 SOX5 MIOX INPP4B NOS3 PHF21A PPP1R1C PDGFB MCTP2 KIF21B MAPK12 NLGN2 IRX4 MLIP PTP4A3 DOCK3 ZNF638 SLC44A5 CCDC85C BICRA PTPRO ELF3 GLB1L2 FANCC B3GAT1 RTN4R QTMAN FBP2 FOXO6 KLHL30 RXRA KCNQ2 BAHCC1 SPI1 SFMBT1 PPP2R3A VAV3 MLXIPL FKBP5 ADORA2A NOC2L A2ML1 CDH13 ACSM1 GRINA LCN15 GPC5 TRIP6 EFNB2 LFNG ALDH1L1 AFDN SDK2 DNAH10 RASGEF1B TLE3 RPTOR KIF17 MYMK MYCN TPK1 RAB20 CAPN12 JAKMIP3 CELSR1 NOTCH2 CRIM1 HDLBP TTLL5 NSD2 SRRM3 U2AF2 UBE2L3 SOX6 CSMD3 ADGRL1 MDK ARHGEF16 AGO4 NOL4 CAPN15 GPR108 SLC5A8 IKBKB RGS12 KCNH8 ADGB RFX3 SETX AKT2 CUL5 IGF2BP2 MAPK8IP2 TRMT61A TMEM250 KIAA1143 RAP1GAP CABIN1 ING1 CDH8 KPNA5 GABRB1 EFNA5 CPZ LHPP OR2M4 SLC25A1 SEMA3C AGAP3 FOXA2 LRGUK PPP1R9B FGFR3 MCF2L DNAJC13 GKN1 RASAL2 NELFB KCNC4 TCF12 CALN1 CCDC171 GPC1 CLVS1 SH2D3C MND1 IFRD2 INF2 ROCK2 GLRA3 NFIA GSE1 GRM1 ERCC2 NPAS1 ADAMTSL2 EDIL3 NCAPD3 EEFSEC RPS6KA4 ADGRB1 OLFM1 CORIN DPYSL4 HSPG2 TSPAN4 COL14A1 EIF4G3 CCND2 ING5 GNAI2 KIF1A MAP2K7 PAX7 DSCC1 SSBP4 VAV2 BCL3 DEAF1 PHF21B ST3GAL4 PPP1R37 PTPN7 NFATC1 PHRF1 SNAPC4 GAL TNFRSF19 DOCK9 TRABD ABLIM2 ADAMTS1 TTLL8 ENTR1 KNG1 PTPN3 UNC13B UMODL1 ZBTB7A NAV1 ABCB8 ZMAT5 CPNE7 TBC1D32 GAK CRTC1 NR2F6 BRF1 PLEC WDR70 VEPH1 VEGFA GRIN3B SHISAL1 GRAMD4 NR2F1 CFAP46 LMX1B SLC39A4 TRPS1 PCNX1 ACTN4 ANKRD33B PTH1R IDUA YDJC PEPD ADCY2 SKIL SLC6A19 PGAP1 CLASP1 NCOR2 NRARP ENDOG USH2A LYL1 STX18 RCOR2 PLXNB2 PANX2 MOB1B SELENOW GRM7 UPB1 PLXNA1 ARHGEF10 GUCD1 RREB1 PGAP6 ZC3H7B ACOX3 CASKIN2 KLF11 LRPAP1 SBNO2 ATP11A P3H3 MAF CSRP1 PHF14 HDAC4 FAM20C MAGI2 TBCEL BCL11A EHMT1 AFG2A COL5A1 CBLN4 GPSM1 COL18A1 OR6C76 SNED1 PSD3 CYBA LRP1 AIRE NOL10 CNOT3 WNT7B ADCK5 GALNT16 LRIG2 NFIX SYT7 AK4 ATP2A1 ARHGAP33 SHANK1 ZCCHC7 RGS7 SCRIB IGF2 TCEA3 ADCK1 EFCAB3 C2CD4C CACNA1A MTMR3 MGLL STK33 MAP4K3 EHD1 PC PAM PLXND1 GPR146 MIGA1 GAS6 LAMA2 PIEZO1 MEX3A LMTK3 LHX3 UBE3A BRWD1 STK40 ITPR3 RABGAP1L KIF25 ELP2 GABRB2 CDC42BPB FOXJ3 TEX29 TENM2 PROM1 SEC61A1 FAM131C ARHGEF1 TRIM11 SLCO5A1 CFAP69 ANKFN1 CATSPERT DGCR8 FSHR LONP1 CIMIP2A HSPBP1 SLC34A3 NOTCH1 ADAMTS18 NACC2 MAEA LRMDA TMPRSS9 CCNE2 FLT3LG MAN2A1 RUNX2 IFITM10 NRXN2 CDKAL1 POLN TSNARE1 TDRP CTDP1 IGSF9B SPAG17 SEMA6B CSMD1 SARDH DVL1 SRGAP1 LETM1 INPP5A

Column: Data_Sheet_2.xlsx-Table_S23-Unnamed_9
Caption: of 11 Welsh sheep samples from the same set, representing one sample per breed (**Supplementary Table 1**)  Click here for additional data file
Genes (41): CUX1 MC1R PDGFA FSCN1 CERS3 CORO7-PAM16 TUBB3 CAMK2A GDE1 FAM20C PIWIL2 SWAP70 PKD2 GIGYF1 CDK5RAP2 RPUSD1 NAA60 ACER3 ABCC11 MYH11 CYTH3 PDE4A GNB2 MITF MICAL3 JAK2 GTF2IRD1 RAB40C TMT1A DDB1 SND1 CFAP61 IQCE ANXA6 DEPDC1B CLEC16A TARBP1 SPNS1 CDHR3 LAMTOR4 PEBP4

Column: Data_Sheet_2.xlsx-Table_S24-Unnamed_9
Caption: of 11 Welsh sheep samples from the same set, representing one sample per breed (**Supplementary Table 1**)  Click here for additional data file
Genes (201): FBLN2 SEMA5A ABHD2 PITPNM3 SPATA17 TPST1 SDK1 CALHM4 NOXO1 MS4A14 CLCNKA PDZD9 NHERF4 KCNH1 NLRC5 CCDC30 HELLS ZSCAN2 ITGA9 TRIP6 DSE LAT2 RORB FSCN1 GDE1 GADD45B PAPSS2 OXR1 UBA52 DSC1 IRF1 SLC6A20 EFR3A PIK3R1 MYO7B SNX24 THBD SERPINB11 GOT1 SLC25A24 DNAAF5 COL6A6 NRCAM RWDD1 GRID2IP MYH9 SIRPA CD36 CARHSP1 COL26A1 INPP5D EEF1AKMT1 MRC1 FARP2 GFER PAXIP1 ABCC4 ACSM2B DCUN1D3 ABCA13 RASA4B LETM1 DCBLD1 TBC1D12 HEG1 RSRC1 DOCK2 SNCA SGPP2 LUC7L BRINP1 TMEM114 ELMO1 GTF2IRD1 PDCL3 ATAD2B CCL26 KCNB1 RUNX3 CIITA ESYT2 GIGYF1 PROX1 RPS4X MED12L CALN1 STAT4 RYR3 SUSD3 CPVL TRAPPC3L MITF POU2F3 EPB41L4B FAM120B RXFP2 BICD2 PPP2R1B CUX1 NTSR1 DRC12 CACNA2D3 GTF2E2 AQP8 CXXC4 CYP2J2 FMNL3 GABRB1 SIDT2 ZFHX4 CARD19 LCMT1 CLEC16A SPRR3 FOXN3 DDB2 PEPD RABEPK LRP1B TMTC3 ACYP2 EFR3B TARBP1 MAPK8IP3 CLCA4 NOC3L PLCE1 INPP4B POLN GNAS HOXB13 PLOD3 VWA8 PMFBP1 TMT1A GNAQ NTN1 ZMYND8 BUB1 LRP8 TBXT MYH11 SPATA7 A2ML1 VASH1 KCTD5 ZNF12 PATJ CACNG3 GNB2 IFT88 DDX54 LAMC2 EXOG SLC25A3 FRK GRID1 TEKT5 ING5 CBL KCNG3 MYH10 TYW1B IL20RB JADE2 PRKCB DNAJA3 ACP2 SNX4 LDLRAD3 CYTH4 GMPR NAV2 ATRNL1 HHAT ACSS3 CDH26 HSD3B7 FGD3 TMEM154 MGAT4C TRPM3 FAM240B PLCB4 SLC6A11 IL21R CFAP61 FGF14 AKAP6 KRT5 SPNS1 EYA2 SLC35F2 FAM20C PHF19 CFDP1 ALG14 CEP63 RGS20 PARD3 SLC22A7

Column: Data_Sheet_2.xlsx-Table_S25-Unnamed_4
Caption: of 11 Welsh sheep samples from the same set, representing one sample per breed (**Supplementary Table 1**)  Click here for additional data file
Genes (6): TARBP1 CDK5RAP2 GIGYF1 CDHR3 MC1R MICAL3

Column: Data_Sheet_2.xlsx-Table_S26-Unnamed_4
Caption: of 11 Welsh sheep samples from the same set, representing one sample per breed (**Supplementary Table 1**)  Click here for additional data file
Genes (17): HSD3B7 ABCA13 ACP2 PTPN1 NOC3L FGD3 SLC22A7 HSPA5 THBD CARD19 IL20RB SIRPA RWDD1 EEF1AKMT1 VASH1 GIGYF1 UBA52

Column: fgene-12-612492.nxml--Gene_rank
Genes (15): PTPN1 CDK5RAP2 UBA52 NOC3L CDHR3 VASH1 SLC22A7 HSD3B7 SIRPA HSPA5 ACP2 ABCA13 FGD3 MC1R RWDD1
